Paper: PMC2287164
Gene lists read by software from the paper's tables and supplementary files (Rummagene). Names were converted to human gene symbols, whatever the organism studied; row order is not kept.

Column: bbi-2007-001.nxml--Gene_Symbol
Caption: sequence variants within 50 genes were found among the 603 genes studied (Table 1) (**S-Table 2**)  Sequence variantsGene SymbolQDPR Leu132LeuSAA1RPS4X Leu164LeuRPS16 Gly5GlySRD5A1CSNK2B Tyr46TyrSLC25A6 Phe136PheATP50 Gly36GlyCCND3CEACAM4COX4I1CRYZ Gly18GlyHMGA1 Ser2Ser*HNRPA1 Gly248GlyCD99PIGC Gly89GlyPSMD9SSR1TIMP2CDKN1BKCNMB1SNRPD3 Ala101AlaCETN3FHL3 Pro180ProNDUFC2ATF1CD80GPR35HMGB3 Asn186LysNACASLC25A1 Lys277LysHMGN4 Gly66GlyHOXA7 Ala32AlaCOMT His12HisBZRP His53ArgDNAJB9 Pro61ProHIG2 Glu28GluHOXC11 Ser12SerVAMP2IFNA4GJB3RPL13MGC4677CDKN2AKLK10C336G, Thr112ThrG423A, Leu141LeuIL15RAC1QGCREMTEAD4LGALS8
Genes (188): GADD45A APOE CCL19 ATF3 DLX4 SH3BGRL3 CSNK2B AQP2 ARL3 COX17 DDX11 CYSTM1 SERP1 CDK2 CSRP2 MAPK14 DDIT3 CSTB CREBL2 LEAP2 CRABP2 ATP5MC3 DYNLL1 BSG ATP6V0E1 BCL2L2 CREM ADM CDK4 CBFB CDKN2C CNN2 S100A10 ATP1B1 CDC26 TSPO ZNF706 MRPL34 CLK2 MT3 CD44 HMGN2 ATP1B3 CRK CD80 CALM1 CLDN3 CLIC1 DDT CDKN1A SF3B5 KLF6 MTCP1 CREB1 RHOB COX7B ATP5MC1 ADORA1 DFFA APEX1 CD1A CISH CLDN7 LYRM4 SS18L2 BTG1 BNIP3L CCDC177 LGALS3 CETN3 CCND1 BLVRB CD47 COX6B1 CEBPD SCRG1 NREP DYNLL2 RHOC DAP CKS2 CLTB AQP6 BCL2L1 CRKL CAPNS1 SELENOW ARHGDIA ARF4 SPCS1 DBI CAMLG RND3 COMT ATP5PF TNFRSF8 TNFSF8 NEDD8 CEBPG ANXA5 ATP6V0C ATP5F1E S100A6 CDK11A CLDN4 SERF2 ASPH RPL38 TIMM9 ATP5PB GNG5 PMAIP1 ART1 BOK ATOX1 ARF6 BAD ATP5MK CD53 CA11 DHFR CD59 KYAT1 COX7C SNN CLNS1A LSM2 ATP5PO GNG4 CSNK2A1 CD3E TMEM14A BRCA1 COA4 CRYZ BANF1 CDKN1B CALML3 ANXA8 HILPDA MT1F CEACAM4 CENPA HMGN4 CALM3 BLCAP SLN SLC25A20 ACRV1 ADIRF BPHL ARF3 CTSK ARL1 SRP9 RPL41 CYB5R3 BTF3 CFL1 SMCO4 SNRPF ACACA NDUFB3 CD151 RHOA C1QC ACYP2 CTNNBIP1 CD9 CHKB ADORA2B ATF1 DPAGT1 CDKN2A TIMM13 CCNH CCND2 AP3S1 TBCB CCNG1 CSE1L FAS S100A2 CSH2 CASP3 TIMM10 NDUFA1 COXFA4

Column: bbi-2007-001.nxml--Gene_Symbol_1
Genes (192): FGFR1 FTL IGF2 METTL1 MAP4 HAGH HOXC6 NPPA NACA HMGN1 YBX1 P2RX5 PRKAB2 P2RX4 PAFAH1B3 PPP3R1 FXYD3 MTAP PRKACB HSPA4 IL1B GCLM FAU DNAJC4 MGST2 MYL6 ERCC1 PSG4 PSMA1 NRAS GNAS IFNA4 PPP1R12B PIM1 H2AZ1 PITPNA HOXC9 LCN2 GSTA4 PCDHGC3 DNAJB9 MAP2K3 EEF1B2 GSTM4 HNRNPD KCNMB1 HPCAL1 FRG1 NBL1 GML HNRNPA1 IMPA1 EXTL2 FKBP3 PLAUR FGF4 PPA1 KLK6 EMP2 FOLR1 PITX1 CLDN11 HMGB1 GPX2 GTF2A2 HES1 EIF1AX IGFBP4 LMO2 TM4SF1 PRRX1 PIGC PPIC TACSTD2 ID2 HADH MSRA SLC25A3 MPST ENSA PMP22 FKBP1A EPCAM MIF MMP19 TSC22D3 GTF2E2 IMPA2 PPM1A NFKBIB HSPB1 INSIG1 PRPS1 IFI35 CD99 IDH3B HPS1 RAB8A NDUFB10 HOXB7 HOXC11 MPG GLO1 MC1R HOXD1 PPP2CA POLR2H FGF3 EMP1 LDHA PLSCR1 NF2 GJB3 EMP3 PPP1CC NDUFS8 PSG11 NDUFA8 NQO2 FHL1 IL15RA PPP1R2 GABRG2 JUN RPSA GSTZ1 GPX3 ID1 IDI1 PPM1B H1-0 PPP1CB MCL1 HINT1 LIMS1 HMGB2 PRDX1 H3-3B HBE1 EIF2S1 IRF7 STMN1 NPM1 HNRNPH3 HOXB8 DUSP6 PDGFB IRF1 POLR2G HOXB6 KRAS PSMA6 LY6E POLR2I GADD45B NDUFC2 GPR35 HNRNPC KLK7 PDGFA GRB2 GJB1 PSMB2 HOXA10 HOXA7 ITPA ERBB3 SNU13 GUK1 MFAP2 MAPK10 MGST1 ESD HDGF MB PLA2G5 HOXC4 HMGA1 CD82 FGF9 HLA-DMB ING1 PPIA HFE LGALS8 PRKAG1 MEST NR4A1 PSMB10 PSMA4 PCNA MYOD1

Column: bbi-2007-001.nxml--Gene_Symbol_2
Genes (195): NPM1 CAPZA2 RAP1B MRPL12 CYB561 TSPAN31 RPLP0 MYL6 PSMA5 MAFG SNRPD3 RPA3 RAB1A ATP5F1D DUSP2 RBP1 RAC1 SNRPB FOXK2 TCF7 SDHB RAB5B PDGFA SLC25A1 CTSH SLC25A10 SOX12 SOD1 CD59 HOXB6 SCN1B MXI1 PTBP1 TAPBP BSG SRM TRA2B ERCC1 TEAD4 GCSH NDUFB9 RBBP6 STX5 SLC25A6 QDPR H3-3A PRPS2 PYCR1 GSTM4 FTH1 TPD52L1 PSME1 TIMP2 RAP1A ELAVL1 GMFB FRG1 S100A11 TNFAIP1 PTMS RPS16 CD63 IDH3B PSMD9 MSX1 RPS12 PTMA RPL36AL SRSF2 CIRBP RPL23A ACACA TCEA1 RHEB FGFR1 CTSZ RAD51D RPS15A SKP1 MMP19 RPA2 TARBP2 PSMD8 SULT1A1 ST6GAL1 SMN2 RAC2 CBFB PPIB NDUFB4 TPD52L2 KLK10 BLOC1S1 RPL13 PSMD7 TAF9 RGS3 TWF1 LGALS8 FKBP2 CD34 VAMP1 HMGB3 SULT1A2 RPS20 PPP1R12B PFN1 ATP6V0B SEC13 RAB13 RPS23 TSPAN6 TPD52 RNF6 ATP1B1 RAB5C SAT1 RPL36A RLBP1 FOLR1 SULT1A3 GPX4 SYPL1 RPS4X RALB HOXB9 ATP5MC3 RAB27A SNRPA PSMA7 MRPL49 IL10RB FHL2 STX4 STX3 SFSWAP SNRPB2 CDC34 PRDX2 EIF6 RAN CCND3 RFC5 MGST3 HMOX2 CLTA RPS19 FHL3 PSPH SAA1 SRD5A1 SCML1 CSH2 PHC2 TNNI3 MSMO1 RPS11 NFKBIA SSR1 RAP2A RAB6A GPX1 STOM RPL12 SRP19 TSPAN4 PSMD10 SNRPD2 GTF2E2 RPL8 S100A3 RAD1 EIF5A KDSR NDUFB6 RNF4 MED22 TRAPPC2 RFC3 CTSK RPL29 RAB5A VAMP2 HRAS PPP1CA SNRPN TFAM HPRT1 VAMP7 STC1 TAF11 RPL17 TLE5 HMOX1 PRNP

Column: bbi-2007-001.nxml--Unnamed_1
Genes (28): CDKN2A GPR35 IL15RA ATF1 KLK10 CDKN1B SSR1 CETN3 RPL13 TEAD4 SRD5A1 PSMD9 TIMP2 CCND3 GJB3 COX4I1 CEACAM4 NDUFC2 NACA CREM IFNA4 SAA1 VAMP2 KCNMB1 CD80 C1QC LGALS8 CD99
